Paper: PMC7026696
Source: Rummagene, which extracts columns of genes from supplementary tables. Genes are given as human symbols even where the study used another organism, and not in the table's order.

Column: mmc2.xlsx-Table_2-Unnamed_3
Caption: Supplementary appendix 2
Genes (1939): A3GALT2 AAK1 AAMDC ABCA1 ABCA8 ABCB11 ABCB4 ABCB5 ABCB9 ABCD4 ABCG2 ABCG5 ABCG8 ABHD17C ABR ACAN ACBD4 ACO2 ACOT11 ACOXL ACP6 ACSS2 ACTN4 ACTR3 ACVR2A ACVR2B ACYP2 ADAM10 ADAM12 ADAM17 ADAM29 ADAM32 ADAMTS10 ADAMTS12 ADAMTS17 ADAMTS19 ADAMTS2 ADAMTS3 ADAMTS5 ADAMTS6 ADAMTSL1 ADAMTSL3 ADAMTSL4 ADAP2 ADAR ADARB1 ADARB2 ADCY2 ADCY3 ADCY4 ADCY5 ADCY6 ADCY9 ADGRB2 ADGRD1 ADGRG6 ADGRL2 ADGRV1 ADK ADO ADRB1 AEBP1 AEBP2 AFAP1 AFAP1L2 AFF1 AFF3 AFG2A AGAP1 AGBL4 AGO2 AHRR AHSG AK5 AKAIN1 AKAP13 AKAP6 AKNAD1 AKR1C1 AKR1C4 AKT1 AKT3 ALDH1A2 ALDH1L2 ALDH2 ALG6 ALKBH3 ALPK3 AMDHD1 AMIGO2 AMOTL2 AMZ1 ANAPC10 ANAPC4 ANGPTL4 ANK1 ANK3 ANKFN1 ANKH ANKRD11 ANKRD26 ANKRD27 ANKRD28 ANKRD44 ANKS1A ANKS1B ANO1 ANO2 ANTXR1 ANXA5 ANXA9 AOC1 AOPEP AP2A1 AP3B1 APC APIP APOB APOE AQP1 ARAP1 ARAP3 ARF3 ARFGEF1 ARHGAP10 ARHGAP15 ARHGAP24 ARHGAP26 ARHGAP28 ARHGAP32 ARHGEF11 ARHGEF12 ARHGEF26 ARHGEF28 ARHGEF3 ARHGEF40 ARID1A ARID1B ARID4B ARID5B ARL15 ARMC2 ARPP21 ARRDC2 ARSB ARSI ARSJ ARV1 ASAP1 ASB16 ASB4 ASCC3 ASIC2 ASPM ASTN2 ASXL2 ASXL3 ATAD2 ATAD2B ATAD5 ATF1 ATF7 ATF7IP ATG12 ATP13A2 ATP1B2 ATP1B3 ATP2B2 ATP8B4 ATP9A ATP9B ATRNL1 ATXN10 AUP1 AUTS2 AVL9 AXIN1 B4GALNT3 B4GALT1 BABAM2 BACE2 BACH1 BAIAP2 BANK1 BBS9 BBX BCKDHB BCL11A BCL11B BCL2 BCL2L11 BCL7A BCL7B BCL9 BDNF BEND4 BEND6 BEND7 BEST3 BICDL1 BICRA BID BIN2 BIRC6 BLMH BMAL1 BMP6 BMP8A BMPR1A BMPR1B BNC2 BNIP3L BNIPL BOC BOK BOP1 BPTF BRCA2 BRD3 BRD7 BRINP2 BRINP3 BRSK1 BRSK2 BRWD1 BTBD9 BTD BYSL C12orf42 C12orf56 C14orf39 C16orf95 C16orf96 C5 C6orf58 C6orf89 C7 CA1 CABLES1 CACNA1C CACNA1D CACNA1S CACNA2D2 CACNA2D3 CACNB2 CACUL1 CADM1 CADM2 CADPS CADPS2 CALB2 CALCB CALCR CALCRL CALN1 CALU CAMK1D CAMK4 CAMKK2 CAMKMT CAMTA1 CAPN3 CAPZA1 CAPZA2 CAPZB CARMIL1 CARS1 CASR CAST CASZ1 CATSPERB CAV2 CBR3 CBX5 CCDC152 CCDC17 CCDC171 CCDC180 CCDC186 CCDC3 CCDC33 CCDC50 CCDC66 CCDC85A CCDC9 CCDC91 CCM2 CCND2 CCND3 CCNF CCSER1 CCT6A CD2AP CD320 CD59 CD79B CDC14A CDC16 CDC27 CDC42EP3 CDH13 CDH22 CDK12 CDK14 CDK17 CDK6 CDKAL1 CDKN1A CDKN1B CDKN2C CDON CDT1 CELF1 CELSR2 CENPF CEP104 CEP112 CEP120 CEP128 CEP164 CEP192 CEP44 CEP63 CEP70 CEP85 CETP CFAP251 CFAP299 CFAP61 CFAP65 CFDP1 CFL1 CGGBP1 CHAF1A CHCHD3 CHCHD7 CHD1L CHD2 CHD3 CHD6 CHD7 CHD8 CHD9 CHFR CHRND CHRNE CHST3 CHSY1 CHSY3 CIRSR CLASP2 CLDN7 CLEC3A CLIP1 CLNK CLOCK CLPTM1 CLVS1 CLYBL CMIP CMTM6 CNDP2 CNIH3 CNMD CNOT9 CNTNAP2 COASY COBL COBLL1 COG6 COL11A1 COL14A1 COL15A1 COL16A1 COL1A2 COL24A1 COL27A1 COL2A1 COL6A2 COL6A3 COL8A1 COL9A2 COLEC12 COLGALT2 COMMD10 COMMD7 COMT COPG1 COX7A2L CPA3 CPAMD8 CPE CPEB4 CPED1 CPN2 CPNE4 CPNE7 CPPED1 CPS1 CPSF6 CRADD CREB3L2 CREB3L3 CREB5 CREBBP CRHR1 CRIM1 CRIPTO CRISPLD2 CRTAC1 CRTAM CRTC1 CRY2 CS CSGALNACT1 CSGALNACT2 CSMD1 CSMD2 CSNK1G2 CSNK1G3 CSPG4 CTBP2 CTC1 CTIF CTNNA2 CTNNAL1 CTNNB1 CTU2 CUBN CUL4A CUX1 CWC27 CXXC5 CYBRD1 CYFIP2 CYP11A1 CYP19A1 CYP1B1 CYP24A1 CYP27C1 CYP4F2 CYTH1 CYTL1 DAAM1 DAB1 DAB2 DAB2IP DAGLB DAP DAZAP1 DBT DCAF1 DCAF7 DCC DCPH1 DCST2 DDAH1 DDC DDR2 DDX19B DDX27 DENND1A DENND2A DENND4A DEPDC5 DEPTOR DGKB DGKD DGKG DGKH DGKI DGKQ DHCR24 DHRS1 DHX36 DIAPH1 DIAPH3 DICER1 DIDO1 DIPK1A DIS3L DIS3L2 DKK3 DLC1 DLEU7 DLG2 DLG4 DLG5 DLGAP1 DLGAP4 DLK1 DMAC2 DMGDH DMP1 DMXL2 DNAAF10 DNAAF4 DNAAF8 DNAAF9 DNAH10 DNAH11 DNAH14 DNAH2 DNAJC11 DNAJC13 DNAJC16 DNAJC24 DNALI1 DNLZ DNM1 DNM3 DNMT1 DNMT3A DNMT3B DOCK3 DOCK5 DOCK6 DOCK7 DOCK9 DOK7 DONSON DOP1A DOT1L DPEP1 DPF2 DPF3 DPH6 DPY19L3 DPYD DPYSL2 DRAM1 DROSHA DSCAM DSE DST DTL DTNBP1 DUSP6 DYM DYNC1I2 DYSF E2F3 E2F7 E4F1 EBF1 ECE1 EDNRB EED EEF1AKMT2 EEFSEC EFCAB13 EFCAB8 EFEMP1 EFHB EFHC1 EFNA5 EHBP1 EHHADH EHMT1 EHMT2 EIF2AK3 ELF2 ELL ELOB ELOVL4 ELP1 ELP3 EMC3 EML5 ENDOD1 ENPP2 ENTPD6 EPAS1 EPB41L2 EPB41L4B EPC1 ERBB3 ERBB4 ERC1 ERC2 ERF ERG ERGIC2 ERI1 ESPL1 ESR1 ESRRG ETS1 ETV4 ETV6 EVI5 EXT1 EXTL3 EYA1 EYA2 EYA4 EZH1 F2 FADS2 FAF1 FAF2 FAIM2 FAM120A FAM13A FAM153A FAM184B FAM20A FAM222A FAM222B FAM53B FARP1 FARP2 FBN1 FBN2 FBP1 FBXL17 FBXO36 FBXW8 FCER1A FER FES FEZ2 FFAR4 FGD5 FGF1 FGF18 FGFR1 FGFR3 FGFR4 FGGY FHIP1A FHIT FIBCD1 FIG4 FIGN FILIP1 FIP1L1 FKBP5 FLI1 FLNB FLT3 FMN2 FN1 FN3K FN3KRP FNDC3B FOSL1 FOXK2 FOXO3 FOXP1 FOXP2 FPR3 FREM1 FRMD4A FRY FRZB FSTL5 FTO FUBP3 FURIN FUT2 FUT8 G2E3 GAB2 GABPB2 GABRB3 GABRG1 GALC GALK1 GALNT13 GALNT16 GALNT2 GALNT9 GALNTL6 GALR1 GAPVD1 GAREM1 GAS7 GASK1A GATA2 GATAD2A GBE1 GC GCK GCKR GDF5 GEMIN4 GFPT1 GFPT2 GFRA3 GGACT GGNBP2 GHR GHSR GIGYF2 GIPR GLB1L GLCCI1 GLI2 GLI3 GLIS1 GLIS3 GLP1R GLP2R GLS GMDS GMEB2 GML GNA12 GNAS GNAT2 GNGT1 GNL3 GOLGA2 GOLGA3 GOLIM4 GOLPH3 GPAM GPATCH2 GPC6 GPLD1 GPN3 GPR137C GPR139 GPR156 GPR61 GPSM1 GRB10 GRB14 GRB2 GREB1 GRIA1 GRID1 GRID2 GRIN2A GRIN3A GRK5 GRM1 GRM4 GRM8 GRP GRPEL2 GSG1L GSK3B GSN GTF2H4 GTF2I GYPB H2BC5 H6PD HABP4 HACD2 HAPLN3 HAPLN4 HCAR1 HCN4 HDAC9 HDLBP HECTD4 HEG1 HELZ HEXB HEXIM2 HFE HHIP HHLA2 HIP1 HIP1R HIPK4 HIVEP1 HIVEP2 HIVEP3 HK1 HLA-C HLA-DMB HLA-DQB1 HLA-F HMCES HMGA2 HMGB1 HMGCR HMGXB4 HNF1A HNF4A HNRNPC HNRNPK HNRNPLL HOMEZ HORMAD2 HOXA9 HOXD12 HPGDS HPN HPS5 HR HRH1 HS2ST1 HS6ST1 HS6ST3 HSD17B1 HSD17B11 HSD17B12 HSD17B3 HSPA2 HTRA1 HYCC2 ICA1 ID4 IER2 IFT88 IGF1R IGF2BP1 IGF2BP2 IGF2BP3 IGHMBP2 IL11 IL12RB1 IL13 IL16 IL6R ILF3 ILRUN INKA2 INPP4B INS-IGF2 INSR INTS3 INVS IPO9 IPPK IRS1 ITGA9 ITGB6 ITGB8 ITPK1 ITPKC ITPR1 ITPR2 ITSN2 IVD JADE2 JAG1 JAKMIP3 JAZF1 JHY JMY JPH1 KANK1 KANSL1 KCNB2 KCND3 KCNE4 KCNH2 KCNIP4 KCNJ12 KCNJ15 KCNJ16 KCNJ6 KCNK3 KCNK5 KCNK9 KCNMA1 KCNQ1 KCNQ5 KCTD19 KCTD5 KCTD9 KDM2A KDM4A KDM4C KHNYN KIAA0319 KIAA1614 KIF16B KIF18B KIF1A KIF1B KIF20A KIF25 KIF6 KIFBP KISS1 KLB KLF10 KLF12 KLF13 KLF16 KLF3 KLF7 KLHL21 KLHL24 KLHL25 KLHL27 KLHL29 KLHL32 KMT2A KMT2B KMT5A KNOP1 KNTC1 KREMEN1 L3MBTL3 LAMA2 LAMC1 LAP3 LARP4B LATS2 LBH LCOR LCORL LDAH LDB2 LDLR LDLRAD3 LDLRAD4 LEKR1 LEPR LGALS13 LGR4 LHFPL2 LHPP LHX3 LIG1 LIMCH1 LIMD1 LIME1 LIMK2 LIN28A LIN7C LINGO1 LINGO2 LMF1 LMNA LMO1 LMO7 LMTK1 LMX1A LMX1B LOXL1 LOXL2 LOXL4 LPAR1 LPP LRFN2 LRMDA LRP1 LRP1B LRRC1 LRRC25 LRRC43 LRRC52 LRRC69 LRRC8C LRRK1 LRRK2 LSAMP LSP1 LTA LTBP1 LTBP2 LTBP4 LTN1 LUZP1 LYN LYRM1 MACF1 MACROD1 MACROD2 MAD1L1 MAD2L1BP MADD MAEA MAGI2 MALRD1 MAML3 MAN1A1 MAP1B MAP2K1 MAP2K2 MAP2K4 MAP2K5 MAP2K6 MAP3K1 MAP3K4 MAP3K7CL MAP4 MAP4K3 MAP4K4 MAP4K5 MAP6D1 MAP7D1 MAPK10 MAPK8IP3 MAPKAP1 MAPKBP1 MARK3 MAST3 MAST4 MATN2 MBNL1 MBOAT1 MCMDC2 MCPH1 MCTP1 MDFI MDGA2 MDM4 MEAF6 MECOM MED13L MEOX2 MET METAP2 METTL25B METTL8 MEX3A MFAP2 MFAP3 MGA MGAT1 MGAT3 MGMT MIB1 MIB2 MICAL3 MICALL1 MINDY1 MINK1 MIPEP MKLN1 MLH1 MLLT1 MLLT10 MLN MLXIP MLXIPL MMAA MMAB MMUT MOB3B MORC3 MORN1 MOV10L1 MPHOSPH6 MPPED2 MPZL1 MRAS MROH8 MRPL1 MRPL10 MRPL21 MRPL23 MRPL28 MSANTD1 MSH6 MSI2 MSRA MSRB3 MTA3 MTCH2 MTERF4 MTHFSD MTIF3 MTMR11 MTMR3 MTNR1B MTOR MUSK MVB12A MYBL2 MYCL MYEOV MYH15 MYH6 MYH9 MYL12B MYL7 MYO19 MYO1C MYO1F MYO9A MYO9B MYPN MYRFL MYT1 MYT1L NAA30 NADK NADK2 NADSYN1 NALCN NAV1 NAV3 NBEA NBPF3 NBR1 NCAM1 NCKAP5 NCOA1 NCOA6 NCOR2 NCR3LG1 NDRG2 NECTIN2 NEDD4 NEK6 NEK7 NFATC1 NFATC4 NFIA NFIB NFIC NFIL3 NFU1 NGEF NID2 NKAIN2 NLGN1 NLRP3 NMT2 NMU NOC3L NOSIP NOX4 NPAS3 NPC1 NPC1L1 NPFFR1 NPHP3 NPIPB8 NPPC NPR3 NQO1 NR2C2 NR3C1 NR5A1 NREP NRG1 NRG3 NRL NRXN1 NRXN2 NRXN3 NSD1 NSRP1 NT5DC1 NT5DC2 NTHL1 NTM NTNG1 NTRK2 NUB1 NUCB2 NUCKS1 NUCLEOLIN NUDT6 NUP205 NUP210 NUSAP1 NXPH3 NYNRIN ODAD2 ODF2L OGFOD1 OLA1 OLFM3 OLFML2A OPCML OPRM1 ORAI1 OSBP2 OTUB2 OTUD7A P2RX4 P3H2 P4HA2 PABPC4 PACSIN2 PAH PAM PAMR1 PANK4 PAPLN PAPPA PAPPA2 PARD3 PARP12 PATJ PAX9 PCBP1 PCDH17 PCDH7 PCDH9 PCGF5 PCNA PCNX3 PCOLCE2 PCSK1 PCSK5 PCSK6 PCSK9 PDE10A PDE11A PDE1A PDE2A PDE3A PDE4B PDE4C PDE4D PDE5A PDE6A PDE6C PDE7B PDE8A PDE8B PDGFC PDIK1L PDILT PDPN PDS5B PDXDC1 PDZD2 PDZRN4 PELI2 PEMT PEPD PEX5L PFKP PGPEP1 PGPEP1L PGR PGS1 PHACTR1 PHC1 PHF11 PHF19 PHF2 PHF21A PHF23 PHGDH PHTF2 PIBF1 PIEZO1 PIK3C2G PIK3C3 PIK3R1 PIM3 PIP4K2B PJA2 PKD1 PKHD1 PKP4 PLA2G6 PLAG1 PLAGL1 PLAGL2 PLCB1 PLCB4 PLCE1 PLCL1 PLEC PLEKHA1 PLEKHA3 PLEKHA5 PLEKHA6 PLEKHM3 PLEKHO1 PLEKHO2 PLPP1 PLPP3 PLS1 PLVAP PLXND1 PML PNOC PNP POC5 POLN POLR1B POLR3B POLR3E POM121C POR POU2F1 POU2F2 POU6F1 POU6F2 PPARA PPARD PPARG PPCDC PPFIA3 PPIL6 PPL PPM1K PPP1R16B PPP1R1C PPP1R21 PPP2R3A PPP2R5C PPP3CA PRDM11 PRDM16 PRDM2 PRKCA PRKCB PRKCD PRKCE PRKCH PRKCZ PRKD1 PRKG1 PRKN PRORP PRPF40A PRPH2 PRR16 PRRC1 PRRC2A PRRC2C PRRX1 PRTFDC1 PSD4 PSKH1 PSMA1 PSMA8 PSMB3 PSMC6 PSMD13 PSME4 PSMG1 PSPC1 PSTPIP1 PTCH1 PTH2R PTK2B PTPN1 PTPN13 PTPN14 PTPN4 PTPN7 PTPN9 PTPRD PTPRF PTPRG PTPRK PTPRN PTPRN2 PTPRO PURG PUS7 PWP1 PXDN PXMP4 QSOX2 R3HDM1 R3HDM2 RAB11FIP4 RAB27B RABGAP1 RABGAP1L RAC1 RAD18 RAD51B RAF1 RAI14 RALGAPA1 RALGAPA2 RALGPS1 RALY RALYL RANBP17 RAP1GAP2 RAPGEF1 RARB RASA2 RASGEF1B RASGRF1 RASGRP3 RASIP1 RASSF8 RBBP6 RBFOX1 RBL2 RBM19 RBM20 RBMS1 RBMS2 RBMS3 RBPMS RCAN2 RCN1 REEP3 REEP5 REG4 RELN REPS1 RERE REST RFC1 RFLNA RFT1 RFX7 RGL1 RGS12 RGS17 RGS3 RHOC RHOD RIMS4 RIN3 RIPOR2 RLBP1 RMND1 RNF130 RNF40 RNLS ROBO1 ROBO2 ROR2 RORA RORB RPA1 RPE RPGRIP1 RPGRIP1L RPL27A RPL7 RPS6KA5 RPS9 RPTOR RRBP1 RREB1 RRH RSPO2 RSPO3 RSRC1 RSU1 RTL1 RTN4 RTN4RL1 RUBCNL RUNX3 RXRA RXRG RYK SALL3 SALL4 SAMD12 SAMD4A SAMD8 SAMHD1 SARS2 SASH1 SATB2 SAXO1 SBF2 SBNO1 SCAF4 SCAP SCARA3 SCARB1 SCARB2 SCIN SCMH1 SCN1A SCN2A SCN4A SCRIB SCUBE1 SCUBE2 SCYL1 SDCCAG8 SDHA SEC16A SEC16B SEC23IP SEC24C SEMA3F SEMA6D SENP2 SENP6 SERPINA5 SERPINF1 SERPINH1 SESN1 SETBP1 SETD1B SETD5 SF3A3 SFMBT1 SFXN2 SGCZ SGMS1 SGSM2 SH2B1 SH2B3 SH3PXD2A SH3RF3 SHISA5 SHTN1 SIK2 SIK3 SIM2 SIRAL1 SKAP1 SKAP2 SKI SKP2 SLA2 SLBP SLC10A7 SLC11A1 SLC12A4 SLC14A2 SLC16A7 SLC16A9 SLC17A2 SLC17A3 SLC1A5 SLC1A7 SLC22A1 SLC22A10 SLC22A3 SLC22A4 SLC23A2 SLC24A3 SLC24A4 SLC25A12 SLC25A21 SLC25A37 SLC25A44 SLC29A4 SLC2A1 SLC2A2 SLC2A9 SLC30A10 SLC30A8 SLC31A1 SLC35E2B SLC35E4 SLC38A1 SLC38A2 SLC38A4 SLC38A9 SLC39A8 SLC41A1 SLC45A4 SLC4A4 SLC4A7 SLC7A1 SLC7A11 SLC9A4 SLCO1B1 SLCO1C1 SLCO3A1 SLF2 SLFNL1 SLIT2 SLIT3 SMAD3 SMAD6 SMAD7 SMAD9 SMARCA4 SMARCA5 SMARCD3 SMCHD1 SMCO4 SMG5 SMG6 SMIM21 SMOC1 SMPD2 SNAI1 SNAP23 SNAP47 SNAP91 SND1 SNRPC SNTG2 SNU13 SNX13 SNX29 SNX4 SORBS2 SOX5 SOX6 SP1 SP4 SPAG6 SPATA17 SPATA18 SPC25 SPEF2 SPG7 SPHKAP SPOCK3 SPPL3 SPRED1 SPRYD3 SPTA1 SPTBN1 SPTY2D1 SRBD1 SRGAP1 SRPK2 SRRT SRSF9 SSBP2 SSBP3 SSH2 SSR1 SSR2 SSTR2 SSTR5 ST18 ST3GAL4 ST8SIA1 STAB1 STAG1 STAMBP STARD13 STARD3 STARD3NL STARD4 STAT6 STC2 STK24 STK35 STOML1 STRADA STX1B STX8 STXBP4 STXBP5 SUCLG2 SUFU SUGP1 SUGP2 SULF2 SUPT3H SUSD5 SYN3 SYNE1 SYNE3 SYT13 SYT16 SYT17 TAB1 TACR3 TAF2 TAF4 TAL1 TANC1 TAOK2 TASOR TBC1D1 TBC1D12 TBC1D14 TBC1D22A TBC1D5 TBX10 TBX18 TBX20 TBX3 TBX4 TBXT TC2N TCEA2 TCF20 TCF4 TCF7L2 TCN1 TCN2 TECPR2 TEKT5 TENM2 TENT2 TENT4A TENT4B TENT5A TERB1 TERF2 TET1 TET2 TET3 TEX10 TEX29 TFAP2B TFB1M TFEB TFR2 TGFB2 TGFBR3 TGFBRAP1 THADA THBS2 THBS3 THRB THSD4 THUMPD3 TIAM2 TICRR TIMELESS TIMP2 TLCD3B TLE1 TLE3 TLE4 TLK1 TLK2 TLN2 TM2D3 TM6SF2 TMEFF2 TMEM106B TMEM151A TMEM165 TMEM196 TMEM219 TMEM238 TMEM244 TMEM259 TMEM39A TMEM43 TMEM50A TMEM60 TMEM71 TMPRSS6 TNC TNFAIP8 TNIP1 TNKS2 TNPO1 TNPO3 TNRC6A TNRC6B TNS3 TOMM40 TOX TOX3 TP53 TPCN2 TPH1 TPM1 TPM2 TPO TPX2 TRA2B TRABD TRAF3 TRAF3IP2 TRIM35 TRIM66 TRIM68 TRIM7 TRIM71 TRIM8 TRMO TRMT11 TRMT2A TRPC6 TRPM3 TRPM7 TRPS1 TSC2 TSEN15 TSLIG3A TSNARE1 TSPAN13 TSPAN4 TSPAN9 TTC12 TTC3 TTC39B TTC7A TTLL11 TTLL12 TTLL7 TTYH3 TULP1 TULP4 TUSC3 TUT7 TXN TXNL4B UBASH3B UBE2D3 UBE2L3 UBE2N UBE2R2 UBN1 UBTD2 UBTF UBXN6 UBXN7 UGGT1 UHRF2 ULK3 ULK4 UMAD1 UNC79 UPF2 UPK3B UQCC4 UQCC5 USH1C USP10 USP12 USP34 USP49 USP7 UST UTP4 UTP6 UXS1 VAMP5 VANGL2 VCAN VGLL3 VGLL4 VILL VIT VLDLR VPS11 VPS13B VPS13C VPS33A VPS52 VRK2 VSX1 VTI1A VWA3B WAC WARS2 WASHC3 WBP11 WDR12 WDR20 WDR25 WDR3 WDR35 WDR72 WDR81 WNK1 WNT3A WNT4 WSCD2 WT1 WWC2 WWOX WWP2 WWTR1 XKR6 XPO4 XPO7 XPR1 XRRA1 XXYLT1 XYLB XYLT2 YAP1 YEATS2 YKT6 YLPM1 YOD1 YTHDC2 YTHDF2 YWHAB ZBED11 ZBTB20 ZBTB35 ZBTB38 ZBTB4 ZBTB7A ZBTB7C ZC3H11A ZC3H4 ZC3HAV1 ZC3HC1 ZCCHC24 ZCCHC7 ZCCHC8 ZDHHC21 ZEB2 ZFAT ZFHX3 ZFHX4 ZFP41 ZFP64 ZFPM2 ZFYVE1 ZFYVE9 ZHX2 ZHX3 ZKSCAN5 ZMIZ1 ZMIZ2 ZMPSTE24 ZNF101 ZNF112 ZNF143 ZNF213 ZNF280D ZNF282 ZNF304 ZNF318 ZNF423 ZNF438 ZNF462 ZNF471 ZNF483 ZNF485 ZNF516 ZNF521 ZNF532 ZNF536 ZNF585A ZNF608 ZNF618 ZNF628 ZNF638 ZNF652 ZNF687 ZNF710 ZNF784 ZNF800 ZNF827 ZNRF3 ZPR1 ZRANB1 ZRANB2 ZRANB3 ZSCAN31 ZSWIM5 ZSWIM6 ZZEF1 ZZZ3
